Source: Rummagene, which extracts columns of genes from supplementary tables. Genes are given as human symbols even where the study used another organism, and not in the table's order.

Genes (60): GLS2, NOX1, CISD1, PEBP1, PGD, CHAC1, GCLM, CARS1, NQO1, DPP4, SLC7A11, GOT1, RPL8, SLC1A5, FDFT1, GCLC, SQLE, ATP5MC3, ZEB1, ABCC1, SAT1, IREB2, CBS, HSPB1, CRYAB, FADS2, KEAP1, AKR1C2, MT1G, HSBP1, ALOX5, ACACA, NCOA4, AKR1C1, CD44, ACSF2, ALOX12, NFE2L2, STEAP3, PTGS2, LPCAT3, AKR1C3, ACSL4, HMGCR, GPX4, ACSL3, FANCD2, EMC2, ACO1, ALOX15, NFS1, G6PD, HMOX1, TP53, CS, AIFM2, PHKG2, FTH1, TFRC, GSS
Column: TCA-12-1890-s002.docx-0-Ferrotosis-related_genes
Caption: of 60 FRGs were retrieved from the previous literature and are provided in Table S**1**  TABLE S1. Ferrotosis‐related genes  Click here for additional data file

Genes (5): CD274, VSIR, PDCD1LG2, NECTIN3, LGALS9
Column: TCA-12-1890-s001.docx-0-APC_co_inhibition
Caption: Encyclopedia of Genes and Genomes (KEGG) between the high‐ and low‐risk groups. FDR < 0.**2**  TABLE S2. The annotated gene set for ssGSEA  Click here for additional data file

Genes (11): SLAMF1, TNFSF8, TNFSF18, TNFSF9, CD70, TNFSF14, ICOSLG, CD58, TNFSF15, TNFSF4, CD40
Column: TCA-12-1890-s001.docx-0-APC_co_stimulation
Caption: Encyclopedia of Genes and Genomes (KEGG) between the high‐ and low‐risk groups. FDR < 0.**2**  TABLE S2. The annotated gene set for ssGSEA  Click here for additional data file

Genes (10): FCRL3, CD79B, CD79A, BACH2, FCRL1, BLK, BANK1, HVCN1, BTLA, RALGPS2
Column: TCA-12-1890-s001.docx-0-B_cells
Caption: Encyclopedia of Genes and Genomes (KEGG) between the high‐ and low‐risk groups. FDR < 0.**2**  TABLE S2. The annotated gene set for ssGSEA  Click here for additional data file

Genes (252): IFNA1, TNFRSF10C, IL19, TNFRSF19, IL16, CXCR3, TGFB3, IL17RC, XCL1, IL1R1, CCL14, CCL18, CSF1, CCR3, IL23R, IL2RG, TNFAIP1, BMP15, IL7R, CSF2, IL1B, TNFSF11, EPOR, CXCL6, IL13RA2, IL32, TNFRSF18, CXCL14, IL10RB, TGFBRAP1, CSF2RB, TIPE1, BMP10, ILKAP, TNFAIP3, TGFB1I1, IFNAR1, BMP4, IL15, IL5RA, CXCL17, TGFBR3, CCL3L1, IL37, IL12RB1, IFNAR2, CSF3, TNFAIP6, XCL2, TNFRSF12A, IL1RN, IL18R1, IL36A, CCL17, CXCL13, CXCL5, CCR6, IL17F, TNFSF12, BMP7, IFNGR1, CCR9, IL3RA, TNFRSF8, TIPE2, TNFRSF21, IL26, CCR5, CCL15, IL24, IFNL2, TNF, CCL16, TNFRSF1A, IFNA21, IFNA17, BMP2K, IL23A, IL6, BMP6, IL17B, IL4, CSF3R, CCL2, BMPER, IL1RAP, IL11, IL11RA, TNFRSF25, IL6ST, CXCL2, CX3CL1, IFNL1, IL2RA, TGFBI, IL17REL, TGFB2, CXCR5, TNFSF13B, IL17RE, NOCT, CXCL8, TNFRSF4, CCL11, CCL23, CCL3L3, IL17D, CXCL1, TNFRSF10B, CCL13, TNFRSF13B, IL4R, CCRL2, IL12B, TIPE3, TNFRSF10D, IL6R, IL2RB, IFNA7, IL21, CXCL11, CCL24, CCL7, IFNK, CXCR6, ILDR1, IL4I1, CSF2RA, CCL28, IL5, CXCL16, CCR2, IL9R, IL22, TNFRSF10A, IFNLR1, ILF3, IFNA8, TNFSF8, TNFRSF6B, IL22RA1, IL22RA2, IL31RA, IL13, IFNW1, IL17RD, IL7, TGFB1, TNFSF13, CCL4L1, TPO, IL20, EPO, IL15RA, TNFRSF14, IL18BP, CXCL10, TNFRSF17, IFNA4, BMPR1A, BMP1, IL36RN, IL36R, CCL22, CCL8, IFNG, IL36G, CXCL3, CXCR1, TNFSF10, IFNA13, ILF2, IL20RB, TNFSF18, TNFRSF11B, IFNA2, CCL20, CCL21, IL34, IL12A, IL2, CCL25, CCL1, IL17C, CCL26, BMPR1B, IL3, IL1RAPL2, IL18RAP, TNFSF9, IL27, IL10, HACL2, TGFBR2, IL33R, CCR1, CSF1R, IL21R, IL17RB, CCR10, ILK, IFNE, IL18, IL25, TNFRSF11A, IL27RA, TNFSF4, IFNA10, CXCR4, CXCL12, IFNA5, IL17RA, IL20RA, ILDR2, TNFSF14, IL12RB2, IL1RAPL1, IL38, CCL5, BMPR2, BMP5, CCR7, TNFSF12-TNFSF13, IFNL3, TNFRSF9, CCL4, TNFAIP8, TGFBR1, CX3CR1, CXCL9, BMP8A, TGFA, BMP3, CXCR2, CCL3, BMP2, IL33, TNFRSF1B, TNFRSF13C, CCR4, CCL27, IFNGR2, IL1A, IL10RA, IL36B, IFNA16, IFNA14, BMP8B, IL1R2, IL13RA1, CCR8, IFNB1
Column: TCA-12-1890-s001.docx-0-CCR
Caption: Encyclopedia of Genes and Genomes (KEGG) between the high‐ and low‐risk groups. FDR < 0.**2**  TABLE S2. The annotated gene set for ssGSEA  Click here for additional data file

Genes (47): IDO1, CD86, TNFRSF14, CD276, CD28, TNFSF4, ADORA2A, IDO2, PDCD1LG2, TNFRSF25, TNFRSF4, NRP1, CD48, ICOS, HAVCR2, TNFRSF9, CD80, TNFSF9, TNFRSF8, TIGIT, CTLA4, TNFSF14, CD200R1, LAIR1, BTNL2, CD160, CD70, TNFRSF18, CD274, ICOSLG, BTLA, CD27, CD44, LAG3, VSIR, PDCD1, TNFSF18, CD200, CD40LG, CD244, TNFSF15, VTCN1, LGALS9, TMIGD2, KIR3DL1, CD40, HHLA2
Column: TCA-12-1890-s001.docx-0-Check-point
Caption: Encyclopedia of Genes and Genomes (KEGG) between the high‐ and low‐risk groups. FDR < 0.**2**  TABLE S2. The annotated gene set for ssGSEA  Click here for additional data file

Genes (20): HLA-DRB1, HLA-DQB1, HLA-G, HLA-DMB, HLA-DMA, HLA-DQA1, HLA-A, HLA-B, HLA-E, HLA-DRA, HLA-DQA2, HLA-DOB, HFE, HLA-DRB5, HLA-C, HLA-F, HLA-DPB1, HLA-DQB2, HLA-DOA, HLA-DPA1
Column: TCA-12-1890-s001.docx-0-HLA
Caption: Encyclopedia of Genes and Genomes (KEGG) between the high‐ and low‐risk groups. FDR < 0.**2**  TABLE S2. The annotated gene set for ssGSEA  Click here for additional data file

Genes (15): STAT1, CXCL10, PRF1, TBX21, IL12A, CXCL9, CD19, CCL5, CD8B, IRF1, IFNG, GZMB, IL12B, GNLY, CXCL13
Column: TCA-12-1890-s001.docx-0-Inflammation-promoting
Caption: Encyclopedia of Genes and Genomes (KEGG) between the high‐ and low‐risk groups. FDR < 0.**2**  TABLE S2. The annotated gene set for ssGSEA  Click here for additional data file

Genes (9): CYBB, CLEC5A, CD68, GPNMB, MMP9, HS3ST2, LGMN, TM4SF19, FUCA1
Column: TCA-12-1890-s001.docx-0-Macrophages
Caption: Encyclopedia of Genes and Genomes (KEGG) between the high‐ and low‐risk groups. FDR < 0.**2**  TABLE S2. The annotated gene set for ssGSEA  Click here for additional data file

Genes (9): TRANK1, EVI2B, MEGF9, NLRP12, SELL, MNDA, HSD17B11, KDM6B, PADI4
Column: TCA-12-1890-s001.docx-0-Neutrophils
Caption: Encyclopedia of Genes and Genomes (KEGG) between the high‐ and low‐risk groups. FDR < 0.**2**  TABLE S2. The annotated gene set for ssGSEA  Click here for additional data file

Genes (40): MMP7, PTGES, TNFRSF12A, OAS1, CD44, REL, ANXA1, RETNLB, IFITM3, TIRAP, BLNK, OAS3, ICAM1, CCND1, MX2, CXCL9, BST2, LGMN, IFIT1, ITGA2, PPARG, CD14, PLA2G2D, CD276, PLAUR, IFIT2, IFIT3, PLAT, OAS2, SCARB1, CXCL10, IL33, AIM2, HMOX1, ISG15, IL1RN, NOX1, TLR2, PLA2G2A, MX1
Column: TCA-12-1890-s001.docx-0-Parainflammation
Caption: Encyclopedia of Genes and Genomes (KEGG) between the high‐ and low‐risk groups. FDR < 0.**2**  TABLE S2. The annotated gene set for ssGSEA  Click here for additional data file

Genes (10): GZMB, PTCRA, IRF8, PLD4, CLEC4C, IL3RA, IRF7, CXCR3, PHEX, LILRA4
Column: TCA-12-1890-s001.docx-0-pDCs
Caption: Encyclopedia of Genes and Genomes (KEGG) between the high‐ and low‐risk groups. FDR < 0.**2**  TABLE S2. The annotated gene set for ssGSEA  Click here for additional data file

Genes (10): CTLA4, CD274, LAG3, LAIR1, TIGIT, BTLA, VSIR, HAVCR2, CD244, CD160
Column: TCA-12-1890-s001.docx-0-T_cell_co-inhibition
Caption: Encyclopedia of Genes and Genomes (KEGG) between the high‐ and low‐risk groups. FDR < 0.**2**  TABLE S2. The annotated gene set for ssGSEA  Click here for additional data file

Genes (13): CD40LG, TNFRSF25, CD2, TNFRSF9, ICOS, TNFRSF4, CD27, TNFRSF8, TNFSF14, TNFRSF18, CD28, CD226, SLAMF1
Column: TCA-12-1890-s001.docx-0-T_cell_co-stimulation
Caption: Encyclopedia of Genes and Genomes (KEGG) between the high‐ and low‐risk groups. FDR < 0.**2**  TABLE S2. The annotated gene set for ssGSEA  Click here for additional data file

Genes (8): IFNG, TBX21, STAT4, IL12RB2, CD38, CSF2, LTA, CTLA4
Column: TCA-12-1890-s001.docx-0-Th1_cells
Caption: Encyclopedia of Genes and Genomes (KEGG) between the high‐ and low‐risk groups. FDR < 0.**2**  TABLE S2. The annotated gene set for ssGSEA  Click here for additional data file

Genes (6): SMAD2, PMCH, GATA3, CXCR6, IL26, LAIR2
Column: TCA-12-1890-s001.docx-0-Th2_cells
Caption: Encyclopedia of Genes and Genomes (KEGG) between the high‐ and low‐risk groups. FDR < 0.**2**  TABLE S2. The annotated gene set for ssGSEA  Click here for additional data file

Genes (118): HCST, MZB1, LCK, TBX21, GZMK, CLEC2D, TARP, IRF4, CD52, LCP2, CSF2RB, TNFRSF4, PIK3CD, KLRD1, IL2RG, XCL2, ARHGAP30, FCRL5, LAT, GIMAP4, STK10, NLRC3, CCR2, CCL5, PVRIG, CD28, CD2, ICOS, CD27, IL16, PRKCQ, CFHR1, KLHL6, IFFO1, SH2D1A, TBC1D10C, CD53, GPSM3, NCKAP1L, PLEK, ITM2C, CD3E, GPR171, HCLS1, P2RY8, SELPLG, SLAMF6, CD3G, PTPRCAP, TRAT1, EVI2B, CD86, CD79A, SIRPG, PARVG, GLYR1, CD3D, IL7R, GIMAP6, ACAP1, CD247, IL2RB, CORO1A, RIPOR2, GIMAP7, LAX1, PTPRC, SPNS1, SLAMF1, MS4A1, PRKCB, CD6, VAMP5, SELL, DOK2, MPEG1, LY9, NCF4, F5, INPP5D, IL10RA, PAX5, TIGIT, STAT4, CD8A, ARHGAP15, THEMIS2, CD38, CST7, CD48, FYB1, MFNG, DOCK2, FCRL3, ARHGAP25, MAL, GPR18, CCR7, ITK, TRAF3IP3, SIT1, MS4A6A, SASH3, ITGA4, GIMAP5, CD40, IKZF1, CYBB, DOCK11, KLRK1, XCL1, LPXN, LILRB1, PAG1, TCL1A, PLAC8, ARHGAP9, CFH
Column: TCA-12-1890-s001.docx-0-TIL
Caption: Encyclopedia of Genes and Genomes (KEGG) between the high‐ and low‐risk groups. FDR < 0.**2**  TABLE S2. The annotated gene set for ssGSEA  Click here for additional data file

Genes (70): BCL2L1, HTATIP2, LAPTM4B, SOCS2, ACP5, CHST2, CSF1, IKZF2, TRAF3, TNFRSF18, ACSL4, CADM1, CHRNA6, TFRC, RNF145, LAX1, IL1R1, ZNF282, BATF, NDFIP2, NETO2, LY75, SSTR3, TMT1A, LEPROT, CTSC, LTA, TMPRSS6, ICOS, NPTN, IL1R2, HSDL2, NFAT5, ENTPD1, CD274, GRSF1, TMEM184C, CHST7, VDR, GCNT1, TIGIT, NFE2L3, ETV7, LAYN, ERI1, LIMA1, MAGEH1, CSF2RB, PTPRJ, CASP1, ADAT2, AHCYL1, ZBTB38, HS3ST3B1, NAB1, KSR1, SSH1, ADPRH, TNFRSF4, ANKRD10, FKBP1A, CCR8, IL21R, IL12RB2, RRAGB, JAK1, SLC35F2, CTLA4, THADA, CD177
Column: TCA-12-1890-s001.docx-0-Treg
Caption: Encyclopedia of Genes and Genomes (KEGG) between the high‐ and low‐risk groups. FDR < 0.**2**  TABLE S2. The annotated gene set for ssGSEA  Click here for additional data file

Genes (10): MX2, IFIT2, MX1, DDX4, TNFSF10, IFIT1, ISG20, IFIT3, RSAD2, IRF7
Column: TCA-12-1890-s001.docx-0-Type_I_IFN_Reponse
Caption: Encyclopedia of Genes and Genomes (KEGG) between the high‐ and low‐risk groups. FDR < 0.**2**  TABLE S2. The annotated gene set for ssGSEA  Click here for additional data file

Paper: PMC8201541
